Gene lists read by software from the paper's tables and supplementary files (Rummagene). Names were converted to human gene symbols, whatever the organism studied; row order is not kept.

Genes (6): BIRC5, NEK2, GAPDH, MELK, IDH2, CDH2
Column: CAM4-12-3758-s001.docx-0-Genes; CAM4-12-3758-s001.docx-1-Genes
Caption: transcription. The SYBR Green PCR package (Takara) was used for the RT‐qPCR assay. Table **S1**  Tables S1‐S2  Click here for additional data file

Paper: PMC9939111
